Paper: PMC3454385
Source: Rummagene, which extracts columns of genes from supplementary tables. Genes are given as human symbols even where the study used another organism, and not in the table's order.

Column: pone.0044260.pdf-1-Unnamed_3
Genes (13): IL13, INS, VWF, LEP, MMP9, PPY, C3, APCS, AXL, IL3, VTN, SERPINA1, APOE
